Paper: PMC2981572
Gene lists read by software from the paper's tables and supplementary files (Rummagene). Names were converted to human gene symbols, whatever the organism studied; row order is not kept.

Column: pone.0013984.s002.xls-Table_1-Unnamed_1
Caption: they were considered together. Most of these genes belong to the cytochrome P450 family (**Table S2**)  Gene expression and annotation tables for genes analyzed in Use case 3 (post-analysis); genes discussed in the main text are highlighted.(0.11 MB XLS)  Click here for additional data file
Genes (31): CYP2D6, CYP2C8, PTGS2, CYP2E1, CYP1A1, NOS3, CYP1B1, CYP2A6, CYBA, PTGS1, RRM2B, CYP19A1, CYP2C9, CYP1A2, CYP17A1, ALOX12, MTRR, CYP7A1, ALOX5, CYP11A1, HFE, CYP3A4, NQO1, CYP3A5, PTGIS, DPYD, CBS, CYP2C19, ALDH2, MUTYH, ERCC2

Column: pone.0013984.s002.xls-Table_2-Unnamed_1
Genes (12): GSTT1, GSTM1, GSTP1, GSTA4, MGST1, GSTA1, GSTM3, GSTT2, MTR, GSTA2, GSTO2, GSTO1

Column: pone.0013984.s002.xls-Table_3-Unnamed_1
Genes (14): CYP1B1, DPYD, COMT, SULT1A2, TPMT, UGT1A1, SULT1A1, MTHFD1, EPHX1, SHMT1, PON1, UMPS, MTR, CYP1A2

Column: pone.0013984.s002.xls-Table_4-Unnamed_1
Genes (21): IRS1, AGT, HIF1A, IRS2, VEGFA, PTEN, EGFR, IL6, MMP9, ICAM1, TGFB1, APC, PIK3R1, APOE, ITGB3, IGFBP3, INSR, IGF1, ACE, SMAD7, TGFBR1

Column: pone.0013984.s002.xls-Table_5-Unnamed_1
Genes (14): TGFB1, IL4, VEGFA, CXCL8, IFNG, CCL2, IL1B, IL6, IL10, CXCL5, CXCL12, PLAU, CX3CL1, HRAS

Column: pone.0013984.s002.xls-Table_6-Unnamed_1
Genes (135): CCL19, EDN2, CXCL6, FPR3, SFTPD, XCR1, CCR1, THBS1, CCL27, FOSL1, CKLF, CCL28, CCL13, MAPK14, SLIT2, FCER1G, S100A9, CORO1A, CCRL2, CCR9, CXCL16, CDH13, CMTM4, MAPK1, C3AR1, RALA, CXCL2, RAC2, ANOS1, RNASE2, PDGFB, CCL1, CCL25, ROBO1, DEFB1, SERPIND1, CCL3, PLD1, XCL1, DOCK2, CXCL10, ROBO2, C5AR1, FGF10, TYMP, CCL16, CXCL11, PTAFR, CCL20, CMKLR1, CCL23, CMTM7, CXCL17, CCR8, CCR4, LTB4R2, CMTM8, CCL15, PROK2, ELANE, CREB3, LSP1, CCL4, SYK, FGF2, PRKCA, ITGA1, CCL24, CXCL1, CCL22, LECT2, CCL17, CXCR2, CCR5, PPBP, CCN1, ITGB2, CCL5, PIK3CB, PLP2, PF4, MAP2K1, CXCL14, AZU1, SPN, C5AR2, EDN3, C5, CXCR4, CX3CR1, ENPP2, FPR1, EDN1, CCL11, AIMP1, FPR2, SEMA3A, CXCL13, CXCR3, SCG2, EDNRB, CXCL9, IL6R, CCR2, DEFA1, ADAM10, CCR3, CMTM1, CCL18, CCL26, CXCL3, PTGDR2, ADAM17, CCL21, CCL7, KDR, CCR10, SBDS, PDGFA, CMTM2, CCR7, PLA2G1B, CMTM6, ROBO3, CCR6, PLXNA3, PLAUR, TGFB2, S1PR1, CMTM5, IL16, CCL8, RALBP1, CMTM3, XCL2
